Source: Rummagene, which extracts columns of genes from supplementary tables. Genes are given as human symbols even where the study used another organism, and not in the table's order.

Genes (5): MUTYH, PARP1, XRCC1, APEX1, OGG1
Column: v1.xml-Table_2-Gene

Paper: PMC5195918
